Paper: PMC7782707 (part 5 of 9)
Source: Rummagene, which extracts columns of genes from supplementary tables. Genes are given as human symbols even where the study used another organism, and not in the table's order.

Column: 41467_2020_20358_MOESM9_ESM.xlsx-MΦ-upregulated-gene
Caption: of DEGs were detected in each cell type (Supplementary Fig. 3a and Supplementary Data **6**)  Supplementary Data 6
Genes (1491): FHIT, APMAP, EDA, OXER1, ATG4C, ANKRD13D, NEIL2, PHGDH, C3AR1, FBXO4, GAS6, TMEM91, TCEAL2, SELENOM, ATF3, KRT4, DPY19L4, TCAF1, CD99, ZNF226, CYB5R1, ETNK2, EFHD1, HYAL2, PTGFR, EEF1AKMT3, BOC, GIMAP8, CLPTM1, SUN1, AQP3, PARP8, DNASE2, SLIT2, AKAP19, ABCC9, RAB24, SPINK6, CD9, APOBEC3H, IQCN, PHYHIP, TMEM255A, ENPP1, SYTL1, NR2F1, UNC93B1, KRT16, NFKBID, ESR1, SUMF1, C16orf89, CDIPT, KCNMA1, CH25H, FAM177B, MRC1, EEF2K, DUSP8, C20orf96, MSX1, F8A1, ADRA2B, DCN, TK2, HEG1, BDKRB2, ZC3H12A, ULK3, GORASP1, FOLR2, PXDN, LAMP1, CCL2, PDLIM3, SUCLG2, GPX2, LPL, SPARC, SH3RF3, PLEKHG3, ELN, TMEM42, ZNF766, FAM20C, EGR1, EMP2, CLDN4, SERPINB5, C17orf58, FGF7, IL20, NUPR1, SLC22A17, CYB5D2, TNFRSF18, GPR162, LTBP3, LCAT, MAPKBP1, EDN3, SLC2A4RG, RAB3IL1, KRT15, SBSN, PROS1, FSTL1, TNFRSF11A, RHCG, DNAJC30, SLC29A3, KLHDC2, ODAD3, CHRDL1, PPIE, LPAR6, TRPT1, GIPC1, PAMR1, GNG11, PAQR7, MAN1A1, C16orf54, INO80E, ZNF320, TUSC3, ZNF395, HHEX, IGFBP5, CBX7, ZNF32, SLC18B1, FANCF, ZFYVE19, CREB3L1, FCGRT, ROBO3, F2R, NFIC, TCEAL1, KCNJ5, MFAP2, CCN5, IMMP1L, CIDEB, COX4I2, CACHD1, CALML3, PLD3, HTRA3, TPST2, ZNF704, LAMB2, FFAR4, NADK2, SCN9A, EFEMP1, IFFO1, COL13A1, PCOLCE, RGS19, P4HA3, NQO2, CYBRD1, PER3, RDH13, VANGL1, COPZ2, PLA2G15, F10, SVEP1, RAB3D, LILRA3, PRAF2, KLF6, WDR83, SEPTIN8, RIPK3, NFASC, GNG12, TDRD10, SELENBP1, TRIM29, SHE, PPP1R9B, CXCL2, ANGEL2, SLC49A3, PRR5, FN1, ICAM4, A4GALT, LYL1, MYO7A, HTRA2, TMTC3, TNS4, ANGPTL2, PDGFRA, HOPX, RTN2, PDSS2, TP53AIP1, SLC45A4, GPRASP2, COL14A1, MT-ND2, ZNF618, MVB12B, NUDT16, CCDC80, CD34, TEX261, DEXI, PINLYP, DUSP1, DPT, PEX19, RNF150, DCLK1, FAM3A, FOXP2, WDR27, APOD, SPOUT1, FAM13A, TMEM186, LILRB5, UACA, FOXO1, CD81, ORC5, SRPX, SMIM29, MERTK, RETN, RNASE4, TTN, CSDC2, ACACB, PRRG3, B9D1, LRP1, RNF135, APBA1, CMTM3, PTGIS, DNM1, TXNIP, SLC22A23, MACROD1, CD248, MORN1, ZFP36, POLR3GL, ABCA9, HBA1, FAP, TMEM119, TNF, HMCN1, LHFPL6, THRA, HS3ST2, RTL8B, RND3, ALS2CL, KL, SIGLEC1, LGMN, ZNF25, VAMP2, PYROXD2, MTMR11, ECM2, MAML1, COMP, PLSCR4, EIF4A2, CADM3, PTPRN2, C1S, LARGE1, TFF3, ZNF771, LOX, ZNF83, EDIL3, COL16A1, DIO2, SMIM10, LYPLAL1, EDARADD, MYLIP, PPIC, NAALAD2, CKB, FBXO44, HAAO, ASB9, RSPO3, APBB1, ZNF358, MOXD1, CNGA1, DGKI, ANTKMT, PLA2G12A, HOXA10, MLF1, PTGFRN, COL21A1, RBFA, SERPINH1, BET1, TIMP3, TMEM37, RENBP, TNFSF12, ME1, PRUNE2, MYLK, NKG7, TCEA3, SORBS3, CD163L1, PPL, FAM221A, SDC1, PEX11A, DHRS3, GFER, VIT, KRTDAP, RGS14, TLCD5, CCDC34, TCF7L2, SGCG, SAYSD1, SREBF1, MCOLN1, KIAA1755, PALM, RGS1, FTCDNL1, KAT2A, PDGFC, MBNL2, RARRES1, SPATA33, TMOD1, CGNL1, CCL21, BMERB1, MARVELD1, RUNX1T1, ATOH8, AP2A2, ZFP90, GSTA4, FRMD4A, GCNT1, FABP3, DNAL1, EPHX1, COL9A2, MRGPRF, PLXNA2, SHISA4, GPNMB, SH3BP1, HSPB2, MYADM, PTGIR, RARRES2, PIGC, CD8B, EPB41L1, RORA, COX7A1, FOSL1, COL6A1, LGALS3BP, IL12RB2, TGFB2, APOBEC3C, ANK2, SLC41A3, PRIMPOL, IGF1, TMEM236, PDK4, PLAU, SOCS2, DIS3L, GPC3, SCRN2, FEZ1, HSPA2, PCMTD2, IGFBP4, KLHDC8B, SPINK2, GIMAP1, C1R, PDE5A, ZNF626, ALDH3A1, PGM5, KRT5, BGN, GNG2, ALDH1A3, PCOLCE2, TRAM2, MAGEF1, CYP26B1, SYT1, HSD17B11, AGTRAP, C1QTNF2, CCDC73, PAN2, LRFN1, MCOLN3, ASAP3, MTX2, CAMK2N1, SPRR1B, PCYOX1, PEBP1, GPBAR1, IGSF21, VEGFD, GIMAP4, HSF4, CDO1, PLAAT3, OXLD1, TSR2, GLT8D1, TNFRSF4, DTYMK, HBA2, BEX3, NTPCR, SMIM1, FAHD1, ZBTB20, TRMT61A, TNFRSF25, OXT, FBLN5, METTL3, YPEL3, SAMD4A, TFCP2L1, NEU1, SCARA5, RPL39L, FXYD1, C15orf61, F13A1, GPR34, CDC42EP1, ITGAM, GSN, MDK, REM1, DGCR6L, ZNF559, VSIG4, PDGFRB, MUC12, BMP4, PARP12, CR1, JADE2, PERP, DSCC1, CASD1, IFTAP, GSTM5, SORCS2, OMG, MACROH2A2, KRT19, ACCS, PHF2, PFN2, OAF, NFIB, MANBAL, CBY1, THBS4, TIMM9, OSGEPL1, ALDH9A1, TSC22D3, ZNF891, HBB, IL32, AMY2B, PTPMT1, RPRD2, HNRNPL, ADAM33, TMEM39B, ITIH5, TADA3, IL15, ZFP36L1, TAMM41, MFGE8, PPCS, SLC2A8, FMOD, SLC7A8, SNAI2, ARHGAP29, KLK11, CAPS, PEX2, CEP126, CSF1R, TUBG2, GADD45G, POLI, CHI3L1, SPATS2L, HGF, MRPL17, SNAPC5, TRMT1, GALNT11, TNC, METTL27, SFRP1, THEM4, PLAC9, LAD1, KDELR3, SPMIP4, PRRX1, FZD1, SERPINF1, PYGO2, VNN1, CAVIN3, DEPTOR, NOTCH4, MICA, SGCE, PPP3CA, IRAG1, GAS2L1, RGMA, CHST13, XG, M1AP, EHHADH, MTARC2, EXTL2, NBL1, COL6A2, MTO1, CTTN, SFMBT1, HSPG2, UCHL1, FRMD4B, FAXDC2, CHST12, SLC29A1, CA11, ITM2B, C1orf216, VIPR1, SYNJ2BP, NFKBIZ, BLVRA, WWC3, SLC25A53, ASGR2, SNAPC3, JUND, PAM, DOCK6, TRIM47, VSIG10, TSPAN15, DSC3, TIFAB, HOXB7, NCF4, TULP3, SPINK7, ABI3BP, TPST1, TFAP2C, IFI27L1, CLDN7, LTC4S, CD84, ZFPM1, FCGR3B, MAF, DAPL1, FOXL2, KCNC4, PURA, CILP, FGD2, CDKN2C, ZFYVE21, C2, CD96, KLRB1, TPBG, CREB5, DNAAF9, SLC40A1, OSCP1, ANGPTL7, PDGFB, ARHGAP6, PLA2G4C, SPOCK1, PRSS12, MAGEH1, JUP, ZBTB16, RASA4, EPN2, RAB40B, LPAR5, P2RY14, IL11RA, SERPING1, RNASE1, PDGFD, CRYAB, C14orf132, VSTM1, PTN, STAP2, LRRC61, COPRS, CCDC9B, SLIT3, RPS6KA5, CRTAP, RSAD1, ACTG2, COL3A1, LOXL1, ECM1, TIPE2, THOP1, TSKU, CD209, PRR12, ACSS2, FGD5, TFAP4, ARHGAP22, KRT1, SLC48A1, ZNF500, MGP, P2RY13, MIB1, DDR2, FAT1, FKBP7, CD1B, DOK1, APOL4, ZFP36L2, CSGALNACT1, DNMT3A, ZNF446, TACC2, CTSF, DRAM2, CRHBP, ING1, CRACR2B, VAT1, SNCA, PGF, MAP3K3, LILRA6, CASP2, PKDCC, NYNRIN, SEMA5A, SPINK5, HSPB6, DSG3, SGMS1, PDGFRL, ZNF362, ADAMTSL5, CERCAM, FGFBP2, PLXDC1, DUSP15, LTBP1, NUDCD2, LAMA2, CAVIN1, PLEKHH3, RERG, CRIP2, WWP1, P4HA2, GPX3, GIMAP2, IL2RA, MAP3K6, FRAT1, CPNE2, FBLN2, PSMG4, HELQ, METTL5, ATRN, ZNF532, NR4A2, IL17RD, BEX5, HLA-DQA2, MMP14, DAB2, GPC1, CCN1, MXRA7, PPP2R5B, EHD2, TMEM179B, HOOK2, PLP1, CLDN11, XPO7, FCER2, ZNF354A, SCN7A, CNN3, MMP23B, SERPINE1, PIK3CD, ACVR2A, EPOR, WBP1, MFAP5, PRSS23, AEBP1, BDH2, RPH3AL, CCNB1IP1, NDN, LGI2, E4F1, TAPBPL, IRS1, TCF21, VSNL1, C1QA, CPEB1, FOSB, CTSC, SCARF2, KCTD12, TTC8, MITF, DSP, NEK3, TMEM52B, DRC8, SELPLG, RGL1, ZNF568, CCL13, KCNJ8, PLA2G2D, CD200R1, DHRS9, ST6GAL1, FKBP9, SERPINI1, BAG2, TVP23A, PCSK1N, COL12A1, SCD5, PKD2L1, KANK2, IGFBP3, CFAP298, ACVRL1, FXYD2, SNX7, PENK, GLCCI1, STON2, SLC46A2, MVB12A, ZGLP1, SLC43A1, PIP4P2, SGK1, SYCE1L, PIP5K1C, MAMDC2, FIBIN, CCL18, RUSF1, THSD4, MTUS1, MMP10, CERS4, CYGB, DCBLD2, ABCA6, PSD3, SERGEF, ANG, BOLA1, NDFIP2, EGFL7, KLF10, HDDC2, GATM, LOXL4, CCL8, CFD, DPEP2, S100A7, CCDC51, FBN1, MATN2, CABLES1, TCN2, ZNF467, PCED1B, MECR, GCSH, H1-0, SMYD2, EFHC1, GFRA1, PLAG1, DKK3, TSTD1, ACP5, NTAN1, VENTX, PTHLH, PECR, OSR2, THRB, IER3, SLITRK4, TNS1, NOL3, SNX21, ADGRG6, C1QC, RIDA, COQ8A, SLC12A5, CFH, PRRT2, SGCB, SLC2A10, ARL11, LUM, RTL8A, LRRC17, LRP6, ARHGAP24, LIMCH1, FDX2, GDF15, NOVA1, DZIP1, ARMCX1, TMEM47, CCDC141, HTRA1, DNAJC19, TM7SF3, TACC3, NEXN, PLAAT4, LTBP4, COL8A1, GIMAP5, MS4A4A, COL6A3, TPM1, TIMD4, HPGDS, TMEM80, ICA1, PHYHD1, PINK1, ITGB5, TSPAN6, BNC2, IFIT1, NOL4L, GPRC5B, CTC1, CPE, GDPD1, AKR1B10, SNUPN, SLC6A16, ADAMDEC1, P3H2, SETBP1, BLNK, RHOBTB1, FBXL4, TCEAL3, CXCL14, DIRAS3, WLS, S100A14, ARMCX2, LGI4, PICK1, DCAF12, HYI, AHNAK2, DTNB, DIXDC1, ZNF780A, IQCK, SPRED1, STN1, CNRIP1, SPACA9, ZNF639, RNASEH2B, CA4, CHCHD6, ADGRF5, MTM1, C16orf86, LMO3, PCDH18, CCDC136, ANKRD35, HIBADH, COLGALT1, DENND2B, L3HYPDH, CCDC25, GASK1A, ZSCAN18, MRPL34, PPP1R37, CALML5, ADAMTS16, CNN1, KRT6A, THNSL2, C4BPB, ADH1B, PRSS36, HPF1, CD7, IGSF10, HOXB5, TYSND1, MINDY3, FLNC, ACKR4, COLEC12, TMEM223, LRRN4CL, SPRR1A, BAMBI, PRF1, ZAP70, IRF5, HSPB8, XCL1, NDRG3, CDKN1C, FAM184B, IDNK, CCL3L3, COA5, NPL, CSRP1, HAGHL, CXCL3, FXYD3, ZMYND11, TNNI2, IGSF8, BMPR1A, CDH13, THYN1, SPTBN1, GAL3ST4, ADRB2, HSBP1L1, CC2D1A, HOXD11, HDDC3, PLEKHH2, PHTF2, TRIP6, ATP9A, SERTM1, TLR7, NLRP1, CCDC81, SCN1B, ADAMTSL4, PRELP, THBS2, KRT14, GSDMA, PODN, ULK4, EFNA4, OGN, SLC25A44, FHL1, NFIX, SPRR3, SCARB1, TMEM176A, FGF13, RTP4, NME6, PAQR8, GFRA2, TSPAN5, KLF7, SLC41A1, IER2, GIMAP7, BBC3, ASS1, FCHO2, ATN1, PGRMC1, CMKLR1, MSRB2, COL1A1, USP54, FBXO17, PTPRD, MBOAT1, MAP7, MANEA, ABHD14A, ZNF846, C1QB, GAS1, HSD17B14, PELI3, THEMIS, POSTN, ARV1, TMOD2, GBGT1, NSUN5, HIRIP3, POFUT1, STAB1, DHRS12, FAIM2, FNDC1, APPL2, MTA3, SOD3, SFRP4, LEAP2, TANGO2, COCH, CASK, HDAC5, OAZ3, ADGRL3, C5, SELENOP, ZBTB25, PTPRG, SOCS5, TMEM98, OCEL1, AKTIP, ROBO4, JUNB, GALNT16, TMEM220, PALLD, PKP3, CD8A, LTBP2, ISLR, ABHD11, GRTP1, NSL1, ITM2A, DDIT3, MYOC, MMP2, MTAP, ACYP1, TGFBR3, CASTOR1, NAGLU, STX10, MASP1, CRYL1, CCL22, FGFBP1, PET117, GEMIN6, FRMD3, TMEM222, RRAGB, ADH5, FBLN1, ISYNA1, ALKBH3, PLTP, LIN7B, BTG2, CD3D, DUOX1, ANKH, CTSK, PLEKHG4, JUN, OLFML1, IL20RA, HMCN2, STEAP1, PTPN21, RRAS2, MIMS2, PHC1, SHMT1, BMP1, ABCG2, GNPDA2, EGR4, PSTPIP1, MAN1C1, REXO2, CCDC8, DCP1B, C12orf76, SPARCL1, SEC16B, GHDC, FILIP1L, LZTS2, PKP1, GLMP, VMAC, CTHRC1, CCZ1B, RASSF1, SPRR2E, KLF2, CHRD, STMN3, HSPBAP1, GPS1, JPH4, METTL21A, EEF1AKMT1, OLFML2B, MS4A6A, CRABP2, IL12RB1, CD36, FUNDC1, OLFML2A, MRPL43, CFAP410, ARC, APOC1, BBS2, FAM217B, HEXD, EMB, ASB1, SFN, HYAL3, CFL2, DTX3, NR3C2, C1QTNF3, GFPT2, THY1, DOK5, KDM6B, IGFBP2, NMNAT3, ADAP2, MXRA8, LPAR1, NAV2, UQCC3, SLC46A1, AMN1, HEBP1, SOCS1, SIGLEC15, TNFSF10, TSPAN4, EFS, KIAA1328, ABHD10, SHC2, NFIA, CFAP36, ZMAT3, CCL5, GEMIN4, AMDHD2, ARHGAP32, SLC9D1, CCN2, GREM1, ACAD8, TREML1, ENO2, SEMA4A, PER1, HAUS4, SLC19A2, APCDD1, AR, ANTXR1, C7, LRRC4C, EMILIN1, B3GNT7, COL1A2, S100A13, LYNX1, CALHM2, MMP9, UBD, EFEMP2, PLBD2, MRC2, TMEM140, THBS3, CPM, PIK3IP1, FXYD6, LRP3, OMD, EPHB6, TGFBR2, CMC1, CLEC4G, TRIM2, SGCD, SIRPB2, LYRM9, SLURP1, ITGBL1, PCGF2, HSPA12B, TNFAIP3, RAI2, CLEC3B, CXCL9, OLFML3, FAM20A, SLC35F6, S100A2, PEX14, DCAKD, ABHD12, PCDH12, PI16, APOE, MUC21, MMP11, CRYBB1, CBR1, MFAP4, ARL4D, GPC6, PLXNB2, MRPS34, SLCO2B1, ASTN2, ANXA4, FAM114A1, FOLR3, TGFB1I1, GABRB2, XCL2, TRIM32, RUMY1, DMKN, CCDC152, LY6D, C1QTNF7, CHID1, FARP1, GBP3, TCEAL7, KLRD1, FCGR2B, CIAO3, ZCCHC24, ADAMTS2, ETFRF1, PLPP6, UCKL1, TNFSF9, KRT13, SIGMAR1, HOXB6, CD276, GULP1, ABCA8, AXL, PRPF40B, DUSP10, SFRP2, CXCL1, SESN1, PPM1M, PMP22, LCMT1, ZNF677, AOC1, TMEM53, MGST3, C19orf33, OTULINL, NXPH3, ING4, HRH1, EGR2, ZNF595, PTPRO, FOS, TBC1D2B, GOLGA6L4, GYPC, IGFBP6, TAGAP, SLC46A3, DBN1, CD14, ZDHHC14, PPM1N, LMBRD1, HSD17B13, SMOC2, RHOB, PARVA, GLI3, TMEM106C, SIGLEC14, SPRYD7, PNKD, CMBL, NEURL2, IL23A, TIMP2, CD83, NOXA1, TPPP3, COL17A1, PRAC1, HTR2B, OSBPL1A, CYP27A1, KBTBD3, C3orf18, SPON2, BTBD2, SWI5, CCDC14, PRXL2A, HIGD1B, ZC2HC1A, KLF4, MTLN, TCHH, ARMCX4, PLEKHG5, WNT5B, LIPT1, DUSP2, SDC3, GLT8D2, AUH, ETV5, FXN, PTGR1, A2M, PELI1, LGALS7B, CTDSPL, NUDT16L1, QPRT, GZMA, SULF1, RRS1, SAMD11, BRD3OS, ZFHX4, PRLR, CX3CR1, THAP7, CXCL12, MPPED2, TMEM45A, MXRA5, TNXB, FOXRED2, CITED2, RAMP2, LYVE1, MANSC1, PXMP4, CSRNP1, DSC2, UTS2, NT5E, CDC14B, NMRAL1, LARP6, ACSM5, GAMT, ASPN, TMEM176B, NELFB, FHL2, SEMA6D, ASB13, FST, MTSS1, CHADL, VPS33B, ITGA11, WNT16, TNFRSF11B, ALDH1A1, PBX1, RRAS, KLF9, TXNDC15, FGFR1, NAP1L3, INSM1, U2AF1L4, PDCD1LG2, ATG16L2, IFNB1, MEIS1, JAM2, BPHL, PLA2G2A, ARRB1, ABLIM1, CDC25B, SSPN, COX11, TRIM65, DES, LTBR, SPR, STX2, SLC49A4, KATNAL1, EDNRA, GASK1B

Column: 41467_2020_20358_MOESM9_ESM.xlsx-MΦ-downregulated-gene
Caption: of DEGs were detected in each cell type (Supplementary Fig. 3a and Supplementary Data **6**)  Supplementary Data 6
Genes (1122): STIP1, UBTD2, BUD13, RAMAC, PTPN2, HIPK2, G2E3, MT3, LILRB1, WASHC2C, EML4, RBM28, CD207, TSPAN13, SNX16, DHX9, PHF20L1, TRAF3IP2, EZH2, EXOC6, EIF2AK4, TTYH2, SELP, CYP1B1, SSH1, UBFD1, RAB11FIP1, NR3C1, CCL7, SERPINB4, RBPMS2, SLF1, FBXO34, CEP350, ETV2, PTPRC, RFTN1, TAF5, SEC24D, CASP5, MAPK9, TFIP11, ZC3H7A, KIAA0232, ITGA4, PRDM4, NEDD1, SLAMF7, CD72, HELLS, UBASH3B, ANKRD53, RBM44, TTLL4, SLC41A2, SOX17, MT1E, THAP1, SLC11A1, CLEC9A, DUOX2, PPIP5K2, SIKE1, USP33, DIRAS1, IMMT, KDM5A, SCAMP5, CDK17, SEL1L3, ATP11B, ORAI2, ITPR1, CD55, SPIB, MFAP1, BRAP, FGD6, SDK2, NBPF11, ZNF182, TGS1, LARS1, NQO1, ENTPD4, SYNJ2, CBL, SERPINB1, TRAPPC10, SEC14L1, IL7R, MMP1, CCL19, PACC1, PPFIA1, OSBP, MOAP1, CHAC1, THAP9, ZBTB46, TNKS2, CCDC62, RASAL1, KCNA5, NCOA7, ZBTB39, IGF2BP2, RAB39B, ZNF749, PIM1, AQR, POLR1F, HELB, PSMC4, HIF1A, MSL2, CPD, HEATR3, FABP5, MAP4K5, DRD4, CYLD, H3C1, TDP1, RLF, NOP14, TAX1BP1, CYB561A3, ZNG1B, RNF213, CDK14, ARNT2, MSLN, SLAMF9, SLC12A3, CCDC174, KCNK17, SULF2, RNF168, TRNT1, OSGIN1, ZP3, APOLD1, BASP1, KDM4B, FAM107B, WDR1, SYNRG, ADCY9, UVRAG, ZDHHC17, ADGRE2, IFI30, SLC36A4, DDX24, TNFAIP6, ASPH, SMPD3, DDHD1, ANKRD36C, ZFAT, RPGR, ATF7IP2, PRP4K, SRFBP1, WHAMM, SPP1, PITPNA, DDX60L, NBPF12, TXN, ANXA5, BIK, PLEKHG7, EID3, SCIN, CCDC138, STRBP, MIA3, SMC5, SGO1, WARS1, UBN2, NUDT17, USP12, PAK3, CHAF1A, MN1, PIK3CB, SPINK1, CYP3A5, ZNF81, GPR42, ATAD2B, SCFD1, NPC1, WDR73, AREG, ZNF544, MYL11, GTF2F1, TMEM70, CD27, TNIP3, ZFR, SLC16A6, LPXN, CCDC18, ACKR1, EMILIN2, NBPF14, TK1, EXOC5, TENT4A, SEPTIN6, UTF1, PTPN22, MELTF, PSTPIP2, RIT1, ERAP2, PDSS1, CCNYL1, HEY1, LTB, RSAD2, ANKRD11, ZRANB3, ADAMTS9, IFITM1, MTRF1L, GYS1, DNAJC3, MIEF1, ACSL3, MAP3K4, PPP4C, CSF2, CEP44, TFPI, SMOX, STK26, AHI1, FAM13B, BCR, LEO1, ARL4C, EOGT, SIGLEC12, FPR2, EIF2AK3, APOBR, ZNF165, TAC1, CD2AP, ACOT9, ARHGAP11B, SUSD1, SOCS4, G3BP2, ACTR3B, ATP6V1H, GOLGB1, NPFFR1, AKR1C2, NR5A2, ZDBF2, TM4SF18, SERPINB9, HSP90AA1, ZNF92, RBBP8, PPP2R2D, PDE7A, PLAT, BLOC1S2, KLHL2, NLRC4, TAF4B, PNOC, FNIP2, SLC30A1, ZSCAN16, SENP1, SMARCA5, IFI6, PCNX1, NFXL1, SLC7A5, C21orf91, FCRLB, IRF4, ELOA, SEPHS2, TAF2, PARP15, LARP4, SNAPC1, JAKMIP2, KCNK13, PKM, EXOC3, HMGB3, MOCOS, FCN1, TMF1, EZR, IRAK1, MDM2, UBE2Z, DOCK10, HECTD1, CCR5, DBF4, KIN, C8orf76, GOLGA8N, RAP1B, ELOVL7, GLYR1, UBXN4, HAVCR2, PHF23, CRADD, NSMAF, ZFC3H1, SHOC2, ZNF407, PHTF1, GCNA, TRAPPC13, SIPA1L1, COBLL1, FKBP14, TPM4, MALT1, ERI1, GTF2A1, CD109, MYB, DEPP1, DRGX, GPR84, AGTPBP1, MSI2, TJP2, NIPBL, HIC1, CEP43, CCDC82, CREM, GJB2, NCBP3, ACTN2, ATG2B, HAMP, AK4, XPO1, ZNF230, EPB41, MAP4K3, HLTF, HPS5, DDX10, CDC37, HS3ST1, TUT7, ITCH, PSMD7, LTK, RHOU, RRP1, PPM1J, HNRNPA1L2, ADGRE3, IGLL5, POLB, KCNK10, SEMA7A, SCGB2A1, RALA, AKIRIN1, SLC8B1, ATP13A3, CPVL, UBN1, CD226, SLC31A1, CSNK2A3, GK, COQ10A, PSMD12, KIT, RANBP2, DERL3, NCAPD3, KCTD20, BDP1, OXCT2, NOC3L, ADAM19, TRIP12, ABCF1, COXFA4L3, PLXNC1, TUBGCP2, SMCHD1, ST18, RCOR1, TTC33, USF3, HPS6, GNG5B, PIAS4, H1-3, PLIN3, CFAP73, DNAJB5, ZDHHC18, XRN2, ENPP4, ESCO1, ZFYVE16, TBX19, UPF3B, BAZ1B, SLC18A2, SFT2D3, PANK3, OGDH, IL2RG, MPHOSPH9, PGS1, XIAP, NRARP, HSPE1, DMTF1, CUX2, MOB3B, RELL1, SREK1, RBMXL1, TXNDC9, POLE, ZNF267, TARS1, LIPH, APOBEC3A, KYNU, TMEM161B, RP2, ARFGAP3, IL6, HIVEP1, APAF1, PMM2, ERC1, CRYBG3, CCL3L1, CHST7, PCM1, GPR35, PCNT, GPR160, CLGN, BTLA, DPP4, TACSTD2, MSC, SOS1, ULBP1, RRN3, CHRNE, EHMT1, ZNF800, TAOK1, MCOLN2, UBR2, SLCO4A1, ATP6V1B2, ADSS2, UBE2J1, MTF1, E2F7, R3HCC1L, GCLM, ADAM8, GPR88, TAF6L, LRG1, ARFGEF2, FURIN, USP8, SYTL3, MET, GOLT1B, ZNF669, PDCL3, HDC, WAPL, ZUP1, WNT5A, GCLC, RUBCN, ALAS1, LAT, SATB1, S100B, RHEX, PNRC2, KIF23, ATP2C1, PGAM4, FBXO27, TOP1, BMS1, HCAR3, ERCC6L2, VPS53, GGT1, PNP, NKRF, PLEKHA5, DRAM1, MBP, ZZEF1, FBXL22, SLC15A4, FCRLA, OSBPL8, MTHFD1L, CLCN3, NIBAN3, SLC32A1, AVPR1A, FSD1L, LIMS1, ZBED4, GSPT1, ZNF292, HYOU1, TRIM25, P2RY1, ZNF805, CADM1, ALPK3, H4C5, RIOK3, GGA2, DCSTAMP, ARPC5L, IGLON5, LSG1, TRIM52, PCDH9, EHF, LYN, SLC22A4, ITGB8, DOCK4, MTHFD2, ZDHHC20, CGAS, SMC6, ASB7, HSPA4, ZMIZ1, MFSD2A, LMTK1, MCM6, CCDC88A, SLC66A2, ARIH2, LDLRAD3, AP3B1, BZW1, PACSIN1, MAP2K4, PDCD10, EDEM1, RNPC3, KIF2A, PABPC3, CCL11, SLC3A2, CHD1, LACTB, ZNF608, CXCR3, SMPD2, UGCG, CDKN2B, POU2AF1, CASP9, ZNF326, ADAT3, ZFX, ULBP2, KRT7, NAMPT, SBNO2, VCPIP1, WTAP, RAPGEF2, ACTR2, MCTP1, MEX3C, ZNF366, MAP3K21, P2RY6, CFB, TRIM11, TRMT6, GLMN, KRAS, PKN2, TP53BP2, FBXO38, ANKRD36, CYFIP2, PPARG, EXTL3, RPS17, LCP1, SHTN1, STAP1, BMAL2, RRAGD, BLM, LIG3, BRCA2, ARL13B, UBR5, PLIN2, PUM3, HPS3, GZMB, USP46, F3, PLEK, PBRM1, COPB2, EIF3A, LETM2, KDM3A, PIBF1, TBC1D2, MYO1E, CENPC, SMN1, UBR7, ACP3, NUSAP1, IP6K1, BTAF1, CKAP2, NDST2, CCSER1, GPBP1, LRRC40, ATP9B, ICE1, SNX22, ANKRD22, NOCT, CDK11A, RB1CC1, MCPH1, H3-5, COPB1, GPATCH2L, PRKAG2, ATP1B3, CHIC2, RIBC2, AMN, CD180, KANK1, RRBP1, NIPA1, IRAK3, DDX52, PSMD11, CDK1, SLC2A6, OXSR1, NPIPB5, HLA-DQB1, FYTTD1, ZNF654, UPF2, PLAA, CDH1, SHD, SPART, HSPA6, PDE4A, GALNT3, AIM2, SGPP2, VCP, EIF1B, SUPT16H, CST7, PTPN11, MX1, NBEAL1, MS4A1, MARCHF3, PNPLA8, MDN1, TPP2, ACOT7, NCS1, MAU2, PDE3B, POU3F1, CCDC71L, ZNF350, PANX2, RACGAP1, RAB8B, MYO16, PARP14, ARL8B, ITPR2, NRG1, RALGAPA2, EDNRB, ERCC6, ZNHIT6, RAB10, NPIPB11, CHST15, CD86, CCNE2, LPIN1, NPNT, SAMHD1, ZNF484, LPGAT1, JARID2, FBXW11, WRN, ERBIN, ANKRD50, THBS1, GNA15, STAG1, DNAAF1, MAFA, SLC8A1, UBE2H, LRR1, AVL9, GDAP1, UBA6, CCL20, PTX3, DGKD, SMC4, PPIF, RIF1, SQLE, TNFRSF13B, TMEM254, ZBTB11, NDUFAF7, FFAR3, SUMO4, STXBP3, NUMB, FPR1, NOP58, SMARCC1, SLC16A10, PRRC2C, RAMP1, EAF1, RGS13, TXNDC16, INS, LY9, EREG, TRAF5, CEP135, PPA1, IL1RN, FLT1, TDG, FERRY3, NBPF15, H4C2, TIPIN, N4BP1, MT-ND6, NOPCHAP1, PYROXD1, PAFAH1B1, TMOD3, ENTPD7, TMEM38B, ZNF10, DNAH17, BFSP2, CUL1, TKFC, STAG2, MT2A, TSTD2, MED6, PCLAF, PODXL2, LRP12, IL36G, ZNF638, SOD2, FCGBP, NEK8, BIRC6, SEMA6B, EPM2AIP1, TAOK3, LILRA5, ERG, PPP1R16B, SULT1B1, CHD2, CD22, MAPK8, PTPN1, MTMR6, FUT2, CLCN5, SRP54, ACSL4, HSPH1, QSER1, EGFL8, HYPK, CSNK1G2, IL33R, AKR1C1, KLHDC4, WDFY4, BACH1, WFDC2, ATP6V0A2, EP300, KCNN4, PALB2, CD93, TOX2, CCNB1, CEP97, NACA2, UPP1, FUT7, FKBP1C, SLC9A8, SLC5A6, FASTKD5, MYEF2, MYBL2, KLHL6, STAT4, RBM12B, NCMAP, PCNX3, RET, GSTO1, SLC39A8, CPA3, UBE2V1, IL36R, FTSJ1, GPR65, AP1G1, POLA1, MED13, ACAP1, ABHD17C, SDS, GIPR, EIF3J, MAP1S, TCTN3, MYBPC3, LRIF1, MARCO, FGF5, LRATD2, PRKDC, PPY, SLC7A11, DUSP4, EIF4G3, LMNB1, CFI, DCP2, MYO9A, VMP1, HK1, TBC1D23, SLX1A, MTREX, DIAPH1, NFAT5, SRGAP3, IMPA1, MEOX1, ACOD1, INPP5F, PTCRA, KMO, ARFGEF1, SEC23B, ADGRE1, PLXNA4, TOPBP1, VRK2, ATP2B1, DAPP1, SH3GLB1, PHEX, RAPGEF1, ADAMTS1, MSH3, HUS1B, USP34, BLTP3B, SELE, VAMP1, STARD4, UPK3A, MKI67, SFPQ, IARS1, PLSCR1, TLK2, NIN, RALGPS2, MZB1, AKNA, ZBTB43, TLNRD1, XRN1, TAB3, TFPI2, DHTKD1, GZF1, BANP, ATP6V1D, ZKSCAN2, SPPL2A, ODR4, MCTP2, PPP4R2, NETO2, PLD1, CLDND1, PALM2AKAP2, SETX, TRIP11, ASH1L, IL24, CEP78, UBR1, NOL11, SOAT1, LCORL, STK17A, EGLN3, H1-4, TIMM50, STC1, EPHB1, BCL2L11, VAV3, SHCBP1, IL19, FAM169A, NRDC, UBAP2, CCL17, HMGXB3, RFLNB, SLC16A3, TPRA1, PLN, IL18R1, LYSET, JAK1, OPA1, ACSL1, UPB1, N4BP2, SPAG1, CPLX1, RNF19A, IBTK, SKIC3, TRMT5, MT1M, CCRL2, PARM1, ALCAM, SAMSN1, ZNF90, ATP1A4, R3HDM1, SLC22A1, SPTBN5, GNG7, AQP9, DNTTIP2, ZMYM4, MPP1, ATP5MGL, TMEM8B, ZBTB49, SERPINB8, SLC38A1, EHD1, ATP8B4, CLIP1, CXCL6, ATF7IP, CSGALNACT2, INO80, IREB2, PCDH1, PLCD1, CEP128, DHX40, WDR48, CALCRL, DNM1L, TET2, HID1, ZBTB34, SGTB, METTL6, PHF6, MBD4, BPTF, KIF5B, SETD2, AURKA, TAF1B, CEP83, CTSL, WDR43, CMSS1, PPARD, GPRIN3, CSNK1G3, IL27, CXCL13, NACC1, NSD1, RAB33A, LAMB3, TRIM38, BANK1, APOOL, CASP3, S100Z, C3orf52, LDHA, BTG3, KCNQ3, VDR, ASB2, SLC25A13, TXNRD1, HOMER2, TIMP1, LRRC39, CLIC3, SERPINB2, SCT, B4GALT5, CLNK, CPNE3, CHIT1, CHD3, RASD1, GTF2H2C, HSPD1, SMG1, REV3L, NOD2, XCR1, RUNX2, CDC5L, TNFRSF1B, NUP210, NOP10, CTSG, TIGAR, ATR, TM4SF1, CRNKL1, TPSAB1, DIS3, CHORDC1, PIKFYVE, CEP152, CCDC122, CCNK, ZSCAN5A, SPAG9, DDX39B, KAT2B, CLP1, GNA12, PLEKHB2, CEMIP, CHML, RNF111, ADA
